Paper: PMC6157291
Source: Rummagene, which extracts columns of genes from supplementary tables. Genes are given as human symbols even where the study used another organism, and not in the table's order.

Column: 12864_2018_5027_MOESM5_ESM.xls-SC-HS-03010-HS-GeneName_A; 12864_2018_5027_MOESM5_ESM.xls-SC-HS-03010-HS-GeneName_B
Caption: red in GMAlign, where hsa03010 has 132 proteins and 1924 interactions, and sce03010 has 17**5**  The results produced by HubAlign. Each pathway pair has four sheets to describe alignment results. The former two sheets represent retrieving results of two species by APID dataserver [38] respectively. The third sheet is direct alignment results of HubAlign. The forth sheet is the final conserved interactions of the pathway pair. (XLS 59 kb)
Genes (57): RPL8, RPS28, RPL21, RPS19, RPS14, RPS17, RPL10L, RPL7, RPL4, RPS12, RPL14, RPS23, RPS5, RPS7, RPL23, RPS8, RPS10, RPL27, RPLP2, RPL10A, RPL30, RPL38, RPL22, MRPS7, RPS27A, RPL18A, RPS15, RPS25, RPL27A, RPL23A, RPS4X, RPS21, RPS18, RPL31, RPL19, RPL28, RPS11, RPL15, RPS9, RPS27, RPS27L, RPL13, RPS26, RPLP1, RPL24, RPL7A, RPS29, RPS13, RPL37A, RPLP0, RPL3, RPL12, RPL35, RPS20, RPL18, RPSA, RPL17

Column: 12864_2018_5027_MOESM4_ESM.xls-SC-HS-03010-HS-GeneName_A; 12864_2018_5027_MOESM4_ESM.xls-SC-HS-03010-HS-GeneName_B
Caption: with the mapped sub-structure marked red in GMAlign, where hsa03010 has 132 proteins and 192**4**  The results produced by GMAlign. Each pathway pair has four sheets to describe alignment results. The former two sheets represent retrieving results of two species by APID dataserver [38] respectively. The third sheet is direct alignment results of GMAlign. The forth sheet is the final conserved interactions of the pathway pair. (XLS 79 kb)
Genes (62): RPL11, RPL13, RPL31, RPS10, RPL23, RPS2, RPL14, RPS18, RPS27L, RPL10, RPL18, RPL7A, RPLP2, RPS27A, RPL7, RPS21, RPS17, RPL18A, RPL12, RPS16, RPS19, RPSA, RPS4X, RPS6, RPS9, RPS3A, RPLP1, RPS25, RPLP0, RPL30, RPS8, RPS26, RPS23, RPL3, RPS20, RPS14, RPL5, RPL10A, RPS11, RPL38, RPL19, RPL4, RPL27, RPL21, RPS13, RPL17, RPS28, RPS5, RPS24, RPL23A, RPL15, RPS7, RPS12, RPL24, RPL22, RPL6, RPL37A, RPS3, RPL8, RPS15A, RPL10L, RPL32

Column: 12864_2018_5027_MOESM4_ESM.xls-MM-HS-05200-HS-GeneName_A
Genes (16): RASSF1, CBL, GNA12, HSP90AA1, F2R, IKBKG, GNAQ, SMAD3, RHOA, PML, RET, ITGAV, PIK3CA, PIK3R3, CDH1, FOS

Column: 12864_2018_5027_MOESM4_ESM.xls-MM-HS-05200-HS-GeneName_B
Genes (15): GNA12, CDH1, FOS, RET, PIK3R3, IKBKG, CBL, PIK3CA, GNAQ, RASSF1, PML, SMAD3, RHOA, HSP90AA1, F2R

Column: 12864_2018_5027_MOESM6_ESM.xls-SC-HS-03010-HS-GeneName_A; 12864_2018_5027_MOESM6_ESM.xls-SC-HS-03010-HS-GeneName_B
Caption: sce03010 and hsa03010 pathways in the alignment obtained by GMAlign is shown in Figs. 1**6**  The results produced by MAGNA. Each pathway pair has four sheets to describe alignment results. The former two sheets represent retrieving results of two species by APID dataserver [38] respectively. The third sheet is direct alignment results of MAGNA. The forth sheet is the final conserved interactions of the pathway pair. (XLS 14 kb)
Genes (23): RPLP0, RPS2, RPL17, RPL11, RPS24, RPS8, RPL7, RPL26L1, RPS23, RPL10A, RPL3, RPL6, RPL35, RPL32, RPS7, RPS6, RPS27A, RPS17, RPS11, RPL23A, RPL27, RPL19, RPS5

Column: 12864_2018_5027_MOESM8_ESM.xls-MM-HS-05200-HS-GeneName_A
Caption: listed in Additional file 4, while the best competitor HubAlign [25] can only find 5**8**  The results produced by MAGNA. Each pathway pair has four sheets to describe alignment results. The former two sheets represent retrieving results of two species by APID dataserver [38] respectively. The third sheet is direct alignment results of NETAL. The forth sheet is the final conserved interactions of the pathway pair. (XLS 9 kb)
Genes (18): GSTP1, TP53, FN1, MLH1, HDAC2, CDKN1A, SUFU, AKT3, GSK3B, SMAD2, MMP2, PRKCG, CCNE2, EP300, BCR, NFKBIA, AR, PIK3CG

Column: 12864_2018_5027_MOESM8_ESM.xls-MM-HS-05200-HS-GeneName_B
Genes (14): FN1, TP53, BCR, GSTP1, PIK3CG, HDAC2, NFKBIA, SUFU, AR, PRKCG, SMAD2, GSK3B, EP300, CDKN1A

Column: 12864_2018_5027_MOESM8_ESM.xls-MM-HS-05169-HS-GeneName_A; 12864_2018_5027_MOESM8_ESM.xls-MM-HS-05169-HS-GeneName_B
Genes (11): IKBKG, HDAC4, HDAC5, YWHAZ, EP300, TP53, HSPA1A, PSMD2, HDAC2, EIF2AK2, NFKBIA

Column: 12864_2018_5027_MOESM7_ESM.xls-MM-HS-05200-HS-GeneName_A
Caption: hsa03010 pathways in the alignment obtained by GMAlign is shown in Figs. 16 and 1**7**  The results produced by L-GRAAL. Each pathway pair has four sheets to describe alignment results. The former two sheets represent retrieving results of two species by APID dataserver [38] respectively. The third sheet is direct alignment results of L-GRAAL. The forth sheet is the final conserved interactions of the pathway pair. (XLS 6 kb)
Genes (7): GNG7, LAMA1, ITGB1, GNG12, GNB4, GNAI2, SMAD3

Column: 12864_2018_5027_MOESM7_ESM.xls-MM-HS-05200-HS-GeneName_B
Genes (6): GNG7, GNAI2, GNA11, SMAD3, GNB4, ITGB1

Column: 12864_2018_5027_MOESM7_ESM.xls-MM-HS-04141-HS-GeneName_B
Genes (5): GANAB, BCAP31, LMAN1, DERL1, HSP90B1
